Gene lists read by software from the paper's tables and supplementary files (Rummagene). Names were converted to human gene symbols, whatever the organism studied; row order is not kept.

Genes (9): SPRY4, LRP4, LEF1, KRT25, KRT33A, KRT82, ALPL, WNT5A, NOG
Column: Table_1.DOC-0-Gene
Caption: States according to the manufacturers’ instructions. All the used primer sequences are shown in **Supplementary Table 1**  Primer sequences for real-time PCR  Click here for additional data file

Paper: PMC8365839
